Paper: PMC4344591
Gene lists read by software from the paper's tables and supplementary files (Rummagene). Names were converted to human gene symbols, whatever the organism studied; row order is not kept.

Column: nutrients-07-01333-s001.xls-Sheet1-Target_genes
Caption: One hundred fourteen putative target genes of differentially expressed miRNAs are listed in the **supplementary materials**  Click here for additional data file
Genes (107): MAP3K12 BCL2L11 JAK1 E2F2 VIM CDKN1B ARID4B TRA CRIM1 ERRFI1 NLK CXCL12 POU4F2 GEMIN2 IL6 FBXO32 TGFBR2 RBL2 CCND1 APP KRAS SMAD5 VEGFA PKD2 PPM1F CRP WDR37 S1PR1 ZBTB7A ITCH CD69 NOTCH4 MIF NOTCH1 PTPN12 ZEB2 BCL2 ING4 PAK5 GATA6 MDH2 BAP1 CXCL8 HES1 TIMP3 FHOD1 MEF2D STAT3 FGF16 ZFPM2 PTPRD CDX2 GATD3 BACE1 TP63 MICA SMAD4 MYLIP PLCG1 TUSC2 CDKN1A ATAT1 VSNL1 RUNX1 SMAD3 BNIP2 HOXA11 CD44 AKTIP PTEN AICDA TLR3 GRIA2 BMPR2 RERE ZEB1 PLAU KLHL20 HBP1 ESR1 ELMO2 ERBIN WASF3 ATF4 IL6R GPD1 PLAG1 TRIM63 MARCKS ABCB1 ABCG2 TRPS1 SEPTIN3 BAMBI TCL1A LMNB1 MET MAP3K8 PPARG PTPN13 NCOA3 FBXO33 RB1 HIPK3 CREB1 E2F3 E2F1
